Source: Rummagene, which extracts columns of genes from supplementary tables. Genes are given as human symbols even where the study used another organism, and not in the table's order.

Genes (10): FAS GAPDH KLK15 MSTN MYOD1 SLC1A1 SLC2A2 SLC5A1 SLC6A19 TBP
Column: main.nxml-Table_2-Specificity_Target_gene

Paper: PMC12274820
